Paper: PMC10724913
Gene lists read by software from the paper's tables and supplementary files (Rummagene). Names were converted to human gene symbols, whatever the organism studied; row order is not kept.

Column: 12913_2023_10165_MOESM2_ESM.docx-0-Question_Code
Caption: coefficient value below 0.6 is an unacceptable reliability for exploratory research [14]. Additional file **2**  Supplementary Material 2
Genes (11): BBS9, C12orf57, C2, C3, C4A, C5, C6, C7, C9, PLAC8, SUPT20H

Column: 12913_2023_Article_10165.nxml--Item
Caption: greater for that factor and less than 0.40 for the other factors [14]. The **2**  Matrix of rotated factor loadings (individual factors)C16C14C19C15C10C20C21C4C2C3C5C1C12C13C11C18C17C9C8C7C6
Genes (12): BBS9, C12orf57, C2, C3, C4A, C5, C6, C7, C9, PLAC8, SUPT20H, TBL1XR1
